Paper: PMC5838881
Gene lists read by software from the paper's tables and supplementary files (Rummagene). Names were converted to human gene symbols, whatever the organism studied; row order is not kept.

Column: 12859_2018_2085_MOESM7_ESM.xlsx-Data_S2-Unnamed_1
Caption: correlations (FDR-adjusted interaction p-value < 0.05, and a Spearman correlation difference > 0.5) involving **7**  Data S2. Breast Cancer Results. FDR Adjusted p-value < 0.05 and Spearman Correlation > 0.5. (XLSX 220 kb)
Genes (706): A1CF, AARS2, ABAT, ABCB1, ABCB6, ABCB8, ABCC3, ACADS, ACBD5, ACLY, ACOT13, ACOT2, ACOX1, ACOX2, ACSM3, ACTA2, ACTG2, ACTN1, ADAM33, ADAMTS8, ADAMTSL5, ADIPOR2, ADRA2A, AFF4, AGAP4, AGAP5, AGAP6, AGAP9, AGTPBP1, AHI1, AIF1L, AK5, AKAP1, AKTIP, ALDH1A2, ALG13, AMY1A, AMY2A, ANK2, ANKRD10, ANKRD30A, ANKRD39, ANPEP, ANTXR1, AP3S2, APBB3, AQP7, ARHGEF25, ASNS, ASTN1, ATG2B, ATG9A, ATP10D, ATP1A2, ATP5MC3, ATP5MF, ATP8B2, ATP9B, ATPSCKMT, AXL, B9D1, BACE2, BBLN, BCAP31, BCAS3, BEAN1, BHLHE40, BHMT2, BLID, BNC1, BUD31, C14orf132, C1RL, C1orf53, C2orf69, C4A, C7orf25, C8orf33, CA12, CACNA1C, CACNA1G, CACNA2D1, CACNB1, CACNB2, CAMK1, CAMK2N1, CAPN5, CARD19, CARS1, CASQ2, CBR3, CCDC106, CCDC124, CCDC8, CDC14A, CDC34, CDC42EP4, CDC42SE1, CDH20, CDIN1, CDK14, CDK4, CDT1, CEBPG, CEP128, CEP164, CFAP46, CFAP69, CFC1, CFC1B, CFI, CHCHD3, CHSY1, CHTOP, CIDEA, CIDEC, CIMAP1C, CLCF1, CLDN11, CLEC4F, CMYA5, CNN1, CNOT6L, CNOT9, CNPPD1, COA8, COCH, COG7, COIL, COL14A1, COL17A1, COL4A5, COL4A6, COX19, COX4I2, COX5A, COX6A1, COX6B1, COX7A2, CPE, CPED1, CPN2, CRISPLD2, CRY1, CRY2, CSNK1A1, CSRNP1, CSRNP2, CSRNP3, CSRP1, CXADR, CXCL3, CXCL6, CYC1, CYCS, DDX17, DDX27, DDX49, DEFB124, DES, DESI1, DGKA, DHFR, DHRS3, DIS3L, DLG1, DLG4, DLG5, DMGDH, DMRTB1, DNAH7, DNAJA2, DNAJB5, DOCK5, DPF2, DPP6, DRC11, DRC3, DSC1, DTX1, DTX3, DUSP16, DUSP5, DYNLL1, EFCAB6, EFNA2, EGF, EHD2, EHD3, EIF4A3, ELANE, ELOA, ELOC, EMC2, EMX1, ENO4, ENOPH1, ENTREP1, ETV5, EVX1, EXOSC6, EYA4, F2R, F2RL2, FAAP24, FAIM, FAM110D, FAM149A, FAM171B, FAM20B, FAM222A, FAM3B, FBL, FBXO21, FBXO27, FCRLB, FGF3, FHIP1B, FHL2, FLAD1, FLNC, FNDC3A, FNDC4, FOSB, FRZB, FXYD7, GALNT10, GALNT13, GARNL3, GBP4, GCC1, GCSH, GEM, GEMIN7, GFOD1, GLG1, GLI2, GLI3, GLIPR1, GLRX2, GLT8D2, GNB5, GNG7, GON4L, GPI, GPM6A, GPR63, GPT2, GREB1, GREM2, GRIA4, GRID1, GRPR, GSTM5, GSX1, GTF2E2, GUCD1, GZMM, H1-2, H2AC25, H2AJ, H2BC26, H3C1, H3C13, H4C1, H4C3, H4C9, HACD2, HACE1, HAPLN4, HARBI1, HAUS5, HDDC3, HEATR9, HELLS, HES3, HINT3, HMCES, HNRNPA3, HOXD9, HPSE2, HRH3, HS3ST6, HS6ST1, HSD17B10, HSD17B13, HYCC2, IARS2, IBSP, IER3, IFIT1, IFT43, IGF1R, IGFBP4, IGLL1, IGSF21, IL17RD, IL4R, IMPDH1, INPP1, INSM2, IQCB1, IRAK2, ISYNA1, ITGA3, ITIH4, ITPKA, JAGN1, KANK4, KBTBD13, KCNIP1, KCNIP2, KCNMA1, KCNMB1, KCNRG, KCTD18, KIAA0319L, KIF2B, KIF5A, KLB, KLHL13, KLHL36, KPNA4, KRABD5, KRT14, KRTAP4-9, KTN1, LACTB2, LAMA1, LARS1, LAYN, LDHB, LIF, LIFR, LIPE, LMBR1, LPIN1, LRFN2, LRP2BP, LRP6, LSM4, LUC7L, MAF1, MAFF, MAML1, MAP2K1, MAP3K12, MAPK1IP1L, MARS2, MATR3, MCCC1, MCRIP1, MCUR1, MDH1, MDN1, MED23, MEIS2, METTL24, METTL2B, METTL5, MGST3, MICAL2, MLLT10, MLXIPL, MMP16, MMP17, MMRN1, MOB3C, MPST, MRGPRF, MRPL12, MRPL19, MRPL24, MRPL38, MRPS15, MRPS33, MSH2, MSL2, MTHFD1, MVK, MYH11, MYLK, MYO15A, MYOF, MYORG, MYRIP, NAALAD2, NAT10, NDUFA3, NDUFA9, NDUFB10, NDUFB2, NDUFB3, NDUFB8, NDUFB9, NEIL2, NEK10, NEK11, NET1, NGFR, NIPAL2, NIPSNAP3B, NKAIN2, NLGN2, NNAT, NOPCHAP1, NOXO1, NPAS2, NPHP3, NR4A3, NRG1, NT5C2, NUB1, NUCLEOLIN, NUDCD2, NUP205, NUP58, NXF1, NXN, OPRPN, OR2A4, OR2A7, OR2AG2, OR4F16, OR4F21, OR5P2, OR5P3, OR6F1, ORMDL3, OSGIN2, OVCH2, OXCT1, OXTR, P3H2, PACRG, PAK3, PALLD, PAMR1, PAN2, PAPPA2, PCBP2, PCDHB14, PCED1A, PCGF3, PCID2, PCK2, PCOLCE, PCSK2, PCYT2, PDCD2L, PDGFA, PDLIM3, PDLIM4, PDLIM7, PDP2, PER2, PEX26, PFKP, PGM2, PHGDH, PHKG2, PHLDA1, PHLDB1, PIAS1, PIGL, PIK3C2G, PIP4P1, PIP5K1A, PJA1, PKN1, PLCB4, PLIN4, PLPP5, PLPPR2, PM20D2, PMM1, PNPLA2, PNPLA7, POC1B, POGZ, POLR1B, POLR1G, POLR2I, PPM1J, PPP1R16A, PPP1R7, PPP3R1, PPT2, PRAC1, PRKAG1, PRKCD, PROK1, PRP4K, PRPF31, PRPF38A, PSMB5, PSMC3, PSMD1, PSMD2, PSMD8, PSMG2, PTCH2, PTGER3, PTPRE, PTPRN, PUS10, QSER1, RAB2A, RAD23A, RAD51B, RBM48, RCL1, RCVRN, RELN, RFX2, RHOJ, RIDA, RMDN1, RNF39, ROR2, RPL7, RPS19BP1, RPS20, RRAGC, RSAD2, RSPH3, RSPO1, RUNX1, SAAL1, SAMD15, SAMD5, SANBR, SBSPON, SCD5, SCN3A, SCN7A, SCUBE1, SDHAF4, SDHB, SEC14L2, SEC61A2, SELENBP1, SEMA3G, SEMA5A, SERPINE2, SETBP1, SF3B3, SFMBT2, SFTPA1, SGPP1, SH3PXD2B, SHQ1, SIK3, SINHCAF, SIPA1L1, SIRT7, SLBP, SLC14A2, SLC16A4, SLC17A7, SLC19A1, SLC22A17, SLC22A4, SLC25A10, SLC26A5, SLC29A1, SLC2A12, SLC43A3, SLC44A1, SLC5A3, SLC7A1, SLC9A1, SLCO2A1, SMOC2, SMURF2, SMYD1, SNAPIN, SNRPN, SNX11, SNX19, SNX25, SNX5, SNX8, SOCS1, SOCS5, SOWAHA, SPATS1, SPCS1, SPR, SSB, SST, STAB2, STC2, STK11, STK25, STOML1, SUPT3H, SUSD2, SUSD6, SV2A, SYNPO2, TACO1, TBX19, TCEA2, TCEANC, TCF24, TCOF1, TCTN3, TENM2, TEX10, TFAP2B, TGFB2, THAP8, THBD, THSD4, TIMM29, TIMM50, TLE3, TLN2, TLX1, TMEM120B, TMEM132C, TMEM182, TMEM41A, TMPRSS3, TMTC2, TNC, TNFRSF10B, TNFRSF11B, TNFRSF19, TNS1, TNS4, TOMM40, TOMM70, TOP1MT, TP63, TPBG, TPM4, TRAPPC2L, TRARG1, TREH, TRIM69, TRIT1, TRMT11, TRMT9B, TRPC1, TRPM3, TRRAP, TSR2, TSR3, TTC6, TTC8, TTLL4, TUBA4A, TUG1, TUSC3, TWF2, TXNDC11, UBA2, UBE2D4, UBE2Z, UBP1, UBXN10, UHMK1, UQCC3, UQCR10, USP11, USP14, USP17L2, USP18, USP22, USP54, VCP, VIPR2, VSNL1, WAPL, WFDC2, WIF1, WLS, WSB2, YTHDC2, YWHAQ, YWHAZ, ZBTB40, ZC3H12B, ZC3HAV1L, ZCRB1, ZFP82, ZMAT5, ZNF135, ZNF140, ZNF177, ZNF219, ZNF286A, ZNF287, ZNF33A, ZNF354C, ZNF426, ZNF471, ZNF483, ZNF496, ZNF512, ZNF516, ZNF843, ZSCAN21, ZSWIM6

Column: 12859_2018_2085_MOESM4_ESM.xlsx-Data_S1-Unnamed_1
Caption: associations (FDR-adjusted p-value < 0.1 and correlation difference effect size > 0.5, Additional file **4**)  Data S1. NCI-60 Results with FDR Adjusted p-value < 0.10 and Correlation Difference > 0.50. (XLSX 104 kb)
Genes (712): AAR2, ABCA12, ABCF1, ABITRAM, ABLIM1, ACOT13, ACOT9, ACTL6A, ACTR3B, ADAM12, ADAMTS1, ADAMTS12, ADAMTSL4, ADCY8, ADGRF1, ADPRH, AEBP2, AFF1, AFF2, AGAP3, AGO1, AGO2, AGTRAP, AIMP2, AKT3, ALK, ANKRD36B, ANKRD44, ANKRD6, ANO3, AP1S1, APLP1, APOBEC3C, APPBP2, ARC, ARHGAP4, ARHGEF15, ARHGEF25, ASB2, ASCL5, ASPHD1, ATCAY, ATF3, ATG13, ATP1A2, ATRN, ATXN2L, B3GALT4, B3GALT5, B4GALNT1, BAALC, BAG5, BCL2L15, BCR, BFAR, BGN, BICD2, BIK, BLMH, BTG3, BUB1B, BYSL, C19orf12, C1QBP, C1QTNF7, C1S, C1orf54, C5, C6orf118, C6orf132, C8orf82, CALHM2, CALHM5, CALML4, CALML5, CALR, CAND1, CAPN12, CAPZA2, CAPZB, CARS1, CASP5, CAV1, CC2D1A, CCDC106, CCDC125, CCDC18, CCDC184, CCDC191, CCDC54, CCDC7, CCDC71L, CCDC91, CCL19, CCL28, CD59, CD5L, CDC14A, CDH26, CDS1, CDT1, CEBPZ, CEP85L, CEPT1, CFAP300, CFI, CHERP, CHIC1, CHRNA3, CHRNA5, CHRNA9, CHRNG, CHST3, CHSY3, CIMAP1A, CITED2, CLASP2, CLDN9, CLEC4A, CMTM1, CMTM8, CNN1, COL6A3, COL7A1, COL8A2, COMMD9, COPS3, COQ3, COX7B, CPXM2, CRABP2, CREBBP, CRELD1, CREM, CRLF3, CRTC1, CST9L, CSTF3, CTCF, CTNS, CTPS1, CUL4A, CUL7, CYC1, CYP4V2, CYRIB, DAAM2, DCAF11, DEF8, DEFA4, DEFB123, DENND2A, DENND4B, DENND4C, DHFR, DHODH, DIS3L2, DLAT, DLG4, DNAI1, DNAJB13, DNAJB4, DND1, DNER, DNLZ, DOCK8, DYM, DYNC2I1, DYNLL2, DYRK1B, DZIP1, DZIP1L, EBF4, ECT2, EFEMP2, EGLN1, EIF2B2, EIF2S2, EIF3H, ELOVL3, ELOVL4, EMILIN3, EMP1, EMSY, ENDOV, ENKUR, ENO3, ENPP1, ENPP5, ENTPD2, EPHA7, EPHB2, ERF, ERGIC2, ESR2, EVC, EVI2B, EXOSC10, EXOSC2, EXOSC4, EXT1, F13A1, F2R, FAM161B, FAM162B, FAM174B, FAM184B, FAM220A, FAM3C, FAM53B, FAM81A, FAM91A1, FARSA, FAXC, FBLN5, FBXL7, FBXO11, FBXO17, FBXO28, FBXO41, FBXW8, FCRLB, FEN1, FERMT2, FGF16, FGF19, FGFRL1, FLYWCH1, FMNL2, FOLR3, FOXB1, FOXG1, FPGS, FSCN1, FTL, GAB3, GABRR3, GALK2, GALNT7, GARIN1B, GBGT1, GFUS, GLDC, GLI1, GLIS3, GLRA1, GMFB, GNAL, GNB2, GNB5, GPA33, GPAA1, GPAT3, GPC4, GPC6, GPHN, GPKOW, GPR107, GPR137B, GPR15, GPR6, GPR61, GPRC5C, GRAMD2A, GRHL3, GRIN1, GRM5, GSDME, GSTK1, GSTT4, GTF2E1, HAL, HAND1, HAPLN3, HAPLN4, HAS2, HCAR3, HDAC5, HEATR1, HECTD1, HEPACAM2, HEYL, HMGN2, HNF1A, HNRNPU, HORMAD1, HOXC13, HOXD1, HOXD8, HPGDS, HS3ST5, HSD3B7, ICE2, IDH2, IER3, IFNA4, IFT74, IGF2BP2, IGHMBP2, IL10, IL15RA, IL1R1, IL1R2, IL1RAPL2, IMPDH1, INAVA, IPPK, IQCE, IQCN, ITGB8, ITIH3, ITM2C, ITPK1, ITPKB, KANK2, KAT8, KBTBD3, KCNJ4, KCNK2, KCNK6, KCNK9, KCNMB2, KCTD13, KDM4A, KHDRBS3, KHSRP, KIAA0586, KIF12, KIR2DL4, KLRC3, KLRF1, KMT5B, KRTAP4-11, KXD1, KY, LAMB4, LAMC1, LAMTOR4, LARS2, LGALS9, LHPP, LIPE, LMNTD2, LMO4, LMTK1, LOXL1, LRRC37A, LRRC49, LSM14B, LYG1, LYL1, LYSMD2, MALRD1, MAP3K9, MAPK12, MBD2, MBTPS2, MCAT, MCF2, MCM3, MCRS1, MFAP5, MGAT4A, MGAT4B, MLYCD, MMP24, MORN2, MOSMO, MPHOSPH10, MPHOSPH6, MRAS, MRPL2, MRPL24, MRPL54, MRPS17, MRPS27, MS4A7, MTLN, MTX1, MYBPH, MYL1, MYL5, NAAA, NALF1, NAPSA, NBEA, NBEAL2, NCAN, NCK1, NEK11, NELL2, NFIB, NHERF1, NHLRC3, NHSL1, NIPSNAP3A, NKAIN1, NMRK2, NOC3L, NOVA2, NOXA1, NPIPB3, NQO1, NSF, NT5C1A, NTHL1, NTM, NUDT17, NWD2, OGG1, OLFML1, OOEP, OPRL1, OR10C1, OR10J1, OR2A4, OR51B2, OR5V1, ORC1, PAICS, PAPPA2, PATE2, PCBP3, PCDH18, PCED1A, PCOLCE, PCOLCE2, PCSK4, PDE1A, PDGFA, PDS5A, PDZD4, PEPD, PEX19, PGLS, PHETA2, PHF21A, PHYKPL, PIGT, PIGZ, PIK3C2B, PIK3R1, PIKFYVE, PIP, PIP4P2, PLCB2, PLEKHG1, PLEKHM2, PLOD2, PLSCR4, PLXDC1, PLXNC1, PM20D1, PMS1, POFUT4, POLA1, POLRMT, POMZP3, POPDC1, POU5F1, PPFIBP1, PPID, PPM1G, PPP2R2A, PPP2R2B, PPP2R5B, PPP6R3, PRCD, PRDM2, PRKAA1, PRKD3, PRMT1, PROM1, PRPF39, PRPF40B, PRR15L, PRR32, PRR5L, PRR7, PRRX2, PRSS16, PRSS23, PRTG, PSD4, PSG9, PSMC4, PSMD6, PSMG3, PSORS1C1, PTK6, PUM3, PXN, PYGL, QKI, R3HDM2, RAB24, RAB3GAP1, RABGEF1, RALA, RALGDS, RASA3, RASD2, RASL11A, RB1, RC3H2, RCAN2, RCSD1, RDH12, REEP2, RFPL2, RGS22, RHOBTB3, RIMOC1, RIMS1, RIT1, RMND5B, RNF11, RNF114, RNF150, RNF216, ROS1, RRP1B, RRP9, RSPH6A, RTKN, RTN4RL1, RXYLT1, SAP30, SAR1A, SC5D, SCFD2, SCRIB, SCUBE3, SDS, SEC14L3, SELENOM, SEMA4D, SEMA6A, SERINC5, SERPIND1, SERPINE1, SERTAD1, SETD1B, SF3B4, SGK1, SHC1, SHE, SHISA2, SHISA4, SHTN1, SKAP1, SLC10A1, SLC16A2, SLC16A4, SLC16A6, SLC28A2, SLC33A2, SLC37A1, SLC4A2, SLC52A2, SLC6A20, SLC9A2, SLCO3A1, SLX4, SMARCA2, SMARCA5, SMARCC1, SMIM26, SMIM29, SMIM43, SMYD3, SMYD4, SNTG1, SNUPN, SNX15, SNX7, SOCS4, SORD, SORL1, SOX2, SPAG1, SPART, SPATA20, SPATA4, SPEF2, SPMIP6, SPRED1, SPRY4, SPTSSB, SRSF3, SRXN1, SSH1, ST6GALNAC2, STC1, STK4, STRIP2, STYXL1, SUFU, SUZ12, SYT1, SYTL1, TAF5, TAF6, TAS2R10, TBC1D10A, TBC1D2, TBC1D4, TBX19, TBX3, TDRD3, TEK, TEX38, TFF1, TFR2, TG, TGDS, TGM2, THNSL2, TINAGL1, TLE1, TM4SF20, TMC7, TMED3, TMEM168, TMEM192, TMEM248, TMEM254, TMEM40, TMEM41B, TMEM54, TMEM63A, TMEM87B, TNFAIP8, TNFSF12, TNK1, TNNT3, TNS3, TOGARAM1, TOPBP1, TOR4A, TOX3, TP63, TRADD, TRAPPC2B, TRAPPC9, TRIM58, TRMT10B, TSPAN12, TTC27, TUBB, TUBGCP4, TWIST1, TXN, TYMS, UBA6, UBE2H, UBE2U, UBE3B, UCP3, UPK1B, UPK2, URB1, USO1, USP1, USP45, UXS1, VAMP1, VAV3, VCAN, VDAC1, VPS37D, VWA8, WDR26, WDR47, XBP1, XPO1, XRRA1, YKT6, YWHAZ, ZBTB18, ZBTB32, ZBTB46, ZDHHC13, ZFHX2, ZFP92, ZFTRAF1, ZFYVE1, ZNF12, ZNF155, ZNF184, ZNF224, ZNF287, ZNF304, ZNF331, ZNF337, ZNF365, ZNF432, ZNF461, ZNF468, ZNF480, ZNF492, ZNF530, ZNF586, ZNF672, ZNF704, ZNF770, ZNF83, ZNHIT3, ZP3, ZPBP, ZPR1, ZRSR2
